Paper: PMC12185332
Source: Rummagene, which extracts columns of genes from supplementary tables. Genes are given as human symbols even where the study used another organism, and not in the table's order.

Column: 41380_2025_2895_MOESM1_ESM.xlsx-Table_3-Unnamed_3
Genes (26): AHR, BHLHE41, BMAL1, CBLN1, EBF2, FOXA2, HCRT, HCRTR1, HCRTR2, IGFBP3, LDB2, LHX9, NKX2-1, NKX6-2, NPTX2, NR2F2, NR6A1, PCSK1, PEG3, PLAGL1, PRRX1, SIRT1, SIX6, SLC2A13, TNF, VGF
